Source: Rummagene, which extracts columns of genes from supplementary tables. Genes are given as human symbols even where the study used another organism, and not in the table's order.

Genes (12): BCL2, BOC, CCND2, CSNK1A1, EVC, GLI2, GLI3, LRP2, PRKACB, PRKACG, SHH, SMURF1
Column: 12885_2022_Article_9565.nxml--SNP
Caption: Among the top **1**  SNP association analysis: The top 10 SNPs associated with participants who developed KC, and BCCs or SCCs exclusivelyrs4848627PRKACGCCND2LRP2SMURF1GLI2GLI3EVCrs3217882PRKACBSHHBOCBCL2CSNK1A1

Paper: PMC9063108
